Paper: PMC3287932
Source: Rummagene, which extracts columns of genes from supplementary tables. Genes are given as human symbols even where the study used another organism, and not in the table's order.

Column: 1753-6561-5-S9-S90.nxml--Gene
Caption: pathway level, we compared the WGT to the CMC and weighted-sum methods. In Table **2**  Empirical power of tests for genes in the VEGF pathwayARNTELAVL4FLT1FLT4HIF1AHIF3AKDRVEGFAVEGFC
Genes (9): FLT1, HIF1A, ARNT, HIF3A, VEGFA, VEGFC, FLT4, KDR, ELAVL4
